Paper: PMC10510736
Source: Rummagene, which extracts columns of genes from supplementary tables. Genes are given as human symbols even where the study used another organism, and not in the table's order.

Column: JEM_20230913_TableS2.xlsx-Table_S2-Entrez_Gene_Symbols
Genes (1153): A2M, ABCA1, ABCA7, ABCB5, ABCC11, ABCC5, ABLIM1, ACKR3, ACOT7, ACSL6, ACSS1, ACTA2, ACTBL2, ACTG2, ACTN2, ACTN3, ACTN4, ADAD2, ADAMTS12, ADAMTS14, ADAMTS15, ADAMTS2, ADAMTS5, ADAMTS7, ADCYAP1, ADGRG1, ADGRG6, ADRB2, ADSS1, ADTRP, AEN, AFF1, AHCYL2, AHNAK, AHNAK2, AJUBA, ALDH8A1, ALS2CL, ANGPTL3, ANGPTL4, ANGPTL7, ANKRD1, ANKRD2, ANKRD37, ANLN, ANXA2, ANXA3, AP1M2, APCDD1, APLN, APOBEC3B, AQP1, ARAP3, ARC, ARHGAP11A, ARHGAP11B, ARHGAP22, ARHGAP23, ARHGEF2, ARHGEF37, ARHGEF39, ARHGEF6, ARL4C, ARSI, ART4, ARVCF, ASF1B, ASIC2, ASPM, ASRGL1, ATF3, ATOH8, ATP1B2, ATP2B4, ATP8B1, AURKA, AURKB, AURKC, AVPR1B, AXL, AZGP1, BAALC, BAX, BBC3, BBOX1, BCAM, BCAS4, BCO1, BDNF, BEST1, BHLHE40, BICC1, BIRC5, BLM, BMAL2, BMI1, BMP1, BMP7, BMPER, BNC1, BOC, BRCA2, BUB1, BUB1B, C12orf75, C18orf32, C1QC, C1orf116, C22orf23, C2orf81, C4A, C4B_2, C4orf46, C6orf132, C6orf141, CA11, CA14, CA2, CA9, CACNA2D3, CACNG4, CADM4, CAMK2A, CAMK2N2, CAMK4, CAPG, CAPN2, CARNS1, CASP4, CASP5, CAVIN1, CCDC13, CCDC177, CCDC24, CCDC28B, CCDC85A, CCDC85C, CCN2, CCN3, CCNA1, CCNA2, CCNB1, CCNB2, CCNB3, CCND1, CCNE2, CCNF, CCNJL, CCNO, CD200, CD44, CD79B, CDC20, CDC25B, CDC25C, CDC42EP1, CDC42EP2, CDC45, CDC6, CDCA2, CDCA3, CDCA4, CDCA5, CDCA7, CDCA7L, CDCA8, CDH10, CDH11, CDH13, CDH2, CDH3, CDH6, CDH8, CDK1, CDK6, CDKN2C, CDKN3, CDT1, CEACAM1, CEACAM4, CEACAM5, CEACAM6, CEACAM8, CENPA, CENPE, CENPF, CENPH, CENPI, CENPK, CENPO, CENPU, CENPW, CEP295NL, CEP55, CERKL, CFAP161, CFLAR, CHAF1A, CHEK1, CHI3L1, CHN1, CHN2, CHRNA2, CHRNA3, CHRNA4, CHRNA6, CHST11, CHST2, CHST3, CIP2A, CIT, CKAP2L, CKS2, CLCF1, CLCN2, CLCN4, CLDN2, CLEC19A, CLIC1, CLIC4, CLSPN, CLTRN, CLU, CNBD1, CNGB3, CNN2, CNR1, CNRIP1, CNTN5, CNTNAP3, CNTNAP3B, CNTNAP5, COL11A1, COL12A1, COL14A1, COL20A1, COL4A1, COL4A2, COL5A1, COL5A2, CORO1C, CORO2B, CPA1, CPA4, CPAP, CPXM2, CPZ, CRB2, CREB5, CRIP1, CRIP2, CRNN, CRPPA, CRY2, CRYBG1, CSF1R, CST1, CST2, CST3, CST4, CST5, CSTL1, CTH, CTSD, CTTNBP2NL, CXCR4, CYB561, CYB5R2, CYP24A1, CYP27A1, CYP4F11, CYP4F12, CYP4F2, CYP4F3, CYP4F8, CYP4V2, CYSRT1, CYTH3, CYYR1, DAAM1, DAB2, DACT1, DAPK1, DAW1, DBN1, DCBLD2, DCT, DCX, DDAH2, DDI1, DDR1, DEPDC1, DEPDC1B, DES, DHFR, DIAPH3, DIO3, DKK1, DKK3, DLGAP5, DNA2, DNAH11, DOCK10, DOCK2, DPYS, DRAM1, DSC1, DSTN, DTL, DUSP5, DYSF, E2F1, E2F7, E2F8, ECRG4, ECT2, EDN1, EDN2, EEF1A2, EFNB3, EFR3B, EGF, EGR2, EHD2, EHHADH, EIF3F, ELF3, ELF4, ELL2, ELL3, EME1, EMILIN2, EMP1, EMP2, EMP3, ENAH, ENC1, ENTPD8, EPB41L2, EPHA2, EPHA3, EPHB2, EPHB6, EPHX4, ERCC6L, ERF, ERGIC1, ERMN, ESCO2, ESPL1, ESRP1, ESYT1, ESYT3, ETHE1, ETV1, ETV5, EVA1A, EXO1, EXT1, F2R, FAAH, FADS1, FADS2, FAM107A, FAM107B, FAM111B, FAM131B, FAM13A, FAM151A, FAM161A, FAM236A, FANCB, FANCD2, FANCI, FAS, FAT3, FAT4, FBLN2, FBLN5, FBN1, FBN2, FBN3, FBXO5, FGF18, FHIT, FHL1, FHL2, FILIP1L, FLNA, FLNB, FLNC, FN1, FNDC1, FNDC5, FOLR3, FOSB, FOSL1, FOXM1, FOXQ1, FRAS1, FREM2, FSCN1, FSTL1, FSTL3, FTHL17, GAB2, GAB4, GABRA2, GABRA5, GABRE, GABRQ, GADD45A, GALNT9, GAP43, GAS2L3, GASK1B, GATA6, GCNT1, GDF15, GEM, GFAP, GHRHR, GINS1, GINS2, GINS3, GINS4, GLIPR1L2, GLUL, GNG12, GOT2, GPC1, GPC3, GPD1, GPR52, GPR61, GPRC5A, GRIA2, GRID2, GRIN2B, GRIN3A, GRK5, GTSE1, GUCY2D, H1-5, H2BC1, H3-4, H3C1, H3C11, H3C12, H3C2, H3C4, H3C6, HASPIN, HBZ, HCFC1R1, HCN2, HCN4, HELLS, HGD, HHATL, HID1, HJURP, HKDC1, HMGA1, HMMR, HMOX1, HNF4A, HORMAD2, HRK, HROB, HS3ST5, HSF4, HVCN1, HYPK, ICOSLG, ID1, ID2, ID3, ID4, IDH2, IER5L, IFI44L, IFITM10, IFNW1, IGFBP5, IGFBP6, IKBIP, IL18, IL1RAP, IL1RAPL1, IL33, IL7R, ILDR2, IMPDH2, INA, INPP4B, INPP5D, INPP5K, INSIG1, INTS6, IQCJ-SCHIP1, IQGAP2, IQGAP3, ITGA1, ITGA2, ITGA3, ITGA4, ITGA5, ITGA9, ITGB1, ITGB3, ITGB8, ITPKB, ITPR3, IVNS1ABP, JADE2, JAML, JPH2, JUN, KALRN, KANK2, KCNH7, KCNJ13, KCNJ8, KCNMA1, KCNT2, KCTD16, KCTD8, KDR, KIAA0040, KIF11, KIF14, KIF15, KIF18A, KIF18B, KIF20A, KIF20B, KIF21B, KIF23, KIF2C, KIF4A, KIF4B, KIF5C, KIFC1, KIFC3, KIT, KITLG, KLF10, KLF5, KLF7, KLHDC8B, KLHL1, KLHL31, KLHL4, KLHL5, KLK10, KLKB1, KNL1, KNSTRN, KRT12, KRT13, KRT14, KRT15, KRT16, KRT17, KRT18, KRT19, KRT2, KRT27, KRT3, KRT33B, KRT4, KRT5, KRT6A, KRT6B, KRT6C, KRT7, KRT71, KRT72, KRT73, KRT74, KRT75, KRT76, KRT77, KRT78, KRT79, KRT8, KRT80, KRT82, KRT83, KRT84, KRT85, KRT86, KRTAP5-1, KRTAP5-10, KRTAP5-11, KRTAP5-2, KRTAP5-5, KRTAP5-6, KRTAP5-7, KRTAP5-8, KY, L1CAM, LAMA3, LAMC1, LANCL3, LARGE2, LCNL1, LDHD, LDLRAD2, LDLRAD3, LGALS1, LGALS12, LGALS2, LIF, LIMK1, LMNB1, LMO4, LMO7, LONRF2, LOXL2, LPCAT4, LRAT, LRATD1, LRP8, LRRC15, LSR, LTBP4, LYPD6B, LYPLAL1, MAB21L2, MAD2L1, MAGEB17, MAL, MAP1B, MAP4K4, MAP6, MAP7, MARCHF4, MARCKS, MARCKSL1, MATN2, MCAM, MCF2, MCM10, MCM2, MCM7, MDGA1, MDK, MEGF6, MELK, MELTF, MEX3A, MEX3B, MFAP2, MFAP3L, MFGE8, MFSD2B, MICAL1, MICALL1, MID1, MKI67, MLIP, MLLT11, MME, MMP11, MMP17, MSANTD3, MSLN, MT1A, MT1B, MT1E, MT1F, MT1G, MT1H, MT1HL1, MT1X, MT2A, MTCL1, MTFR2, MTHFD1L, MTMR11, MUC12, MXRA5, MYADM, MYBL1, MYBL2, MYC, MYCN, MYH1, MYH11, MYH2, MYH6, MYH7, MYH9, MYL10, MYL11, MYL12A, MYL12B, MYL4, MYL7, MYL9, MYLK, MYO16, MYO1C, MYOZ2, MYRIP, NAA25, NALF1, NASP, NAV2, NCAM1, NCAPG, NCAPG2, NCAPH, NCOA7, NCS1, NDC80, NDNF, NDRG1, NEDD4L, NEFL, NEFM, NEIL3, NEK2, NEURL1, NEURL1B, NIBAN2, NIBAN3, NID1, NIM1K, NLGN4X, NMRK2, NMU, NOG, NOX4, NPNT, NPPB, NRM, NT5DC2, NTM, NUAK1, NUF2, NUSAP1, NWD1, NXNL1, NXPH2, NYAP1, OAS3, OCA2, OGFRL1, OIP5, OLR1, OPCML, OPHN1, OR2L5, ORC1, OSBPL3, OXTR, P2RX5, PABPC1, PABPC3, PABPC4L, PALLD, PAPPA, PAPSS2, PARM1, PARPBP, PBK, PC, PCARE, PCDH10, PCDH18, PCDH20, PCLAF, PCOLCE2, PCSK1N, PDE2A, PDGFD, PEBP4, PFKFB2, PFN1, PHF19, PHLDA1, PHLDB2, PHYHIP, PIEZO2, PIMREG, PITPNM2, PITPNM3, PITX2, PKP2, PLA1A, PLA2G2A, PLAC9, PLAU, PLAUR, PLCL1, PLEKHB1, PLEKHG1, PLEKHG2, PLEKHH1, PLEKHH2, PLEKHO1, PLIN4, PLIN5, PLK1, PLK2, PLK4, PLP2, PLPP4, PLPPR1, PLTP, PMCH, PNLIPRP3, PNPLA3, PNPLA5, POC1A, PODXL, POLQ, POLR1E, POLR2J2, POLR2J3, POPDC3, PPARG, PPL, PPME1, PPP1R14B, PPP1R18, PPP2R5A, PRAG1, PRC1, PRICKLE1, PRICKLE2, PRKCA, PRLR, PROCR, PRODH, PROX1, PRPH, PRR16, PRSS12, PSG1, PSG11, PSG2, PSG3, PSG5, PSG6, PSG8, PSG9, PTGDS, PTGER4, PTGES, PTGIS, PTHLH, PTK2B, PTMS, PTPN13, PTPRCAP, PTPRH, PTPRN2, PTTG1, PTTG2, PTX3, PXDC1, PYHIN1, PZP, RAB27B, RACGAP1, RAD18, RAD51, RAD51AP1, RAD54L, RAI14, RAP1GAP2, RARB, RARRES1, RASGRF1, RASSF6, RBFOX2, RBM44, RBM46, RBP1, RBP2, RDH10, RDH11, RDH12, RDH5, RFC3, RGR, RGS10, RGS16, RGS4, RGS9BP, RHEX, RHOBTB1, RHOJ, RLBP1, RMI2, RNASEH2A, RND3, RNF144B, RNF169, ROM1, ROR1, ROR2, RORB, RPE65, RPL27A, RPL29, RPL5, RPL7A, RPS10, RPS18, RPS19, RPS2, RPS5, RPSA, RPSA2, RRAD, RRAS, RRAS2, RRM2, RTKN2, RTN2, RTP4, RUMY1, RUMY2, RUMY4, S100A1, S100A10, S100A13, S100A2, SACK1G, SAMD11, SAMD4A, SAMD9, SAPCD2, SBF2, SCARA3, SCARF1, SCG2, SCGB1D1, SCGB1D2, SCGB1D4, SCN2B, SDC1, SDR9C7, SEC14L2, SELENBP1, SEMA3E, SEMA3F, SEMA5A, SEPTIN3, SERF2, SERINC4, SERPINA11, SERPINA3, SERPINB8, SERPINE1, SERPINE2, SERPINE3, SERPINF1, SERPINF2, SERTAD4, SERTM1, SFRP5, SGK1, SGO1, SGO2, SH2D4A, SH2D5, SH3RF2, SHANK2, SHCBP1, SHROOM4, SIRPA, SIRPB1, SIRPG, SKA3, SLC10A1, SLC12A1, SLC13A4, SLC16A10, SLC16A12, SLC16A14, SLC19A2, SLC22A8, SLC23A2, SLC28A3, SLC29A4, SLC2A12, SLC2A5, SLC30A8, SLC38A3, SLC39A12, SLC43A1, SLC4A5, SLC6A13, SLC6A20, SLC7A2, SLC8A1, SLCO4A1, SLIT1, SLIT3, SMAD7, SMAD9, SMC2, SMIM43, SMPDL3A, SMS, SMTNL2, SNURF, SOD3, SOX11, SOX4, SOX8, SPAG5, SPC24, SPC25, SPEG, SPOCD1, SPON1, SPRY4, SRPX, SRRM4, SSH1, ST3GAL5, ST6GALNAC2, ST7L, STAB1, STAC, STC1, STIL, STK38, STMN1, STRA8, STRIP2, SULT1C2, SUSD2, SYP, SYT1, SYTL2, SYTL3, SYTL5, TACC1, TACC3, TAGLN, TAGLN2, TAGLN3, TAS1R1, TAX1BP3, TCF19, TCN1, TES, TGFB1I1, TGFBI, TGFBR1, TGIF1, THBD, THBS1, THBS2, THSD1, THY1, TICRR, TIMP2, TK1, TKT, TLL1, TLL2, TM4SF1, TMC3, TMEFF2, TMEM131L, TMEM178B, TMEM200A, TMEM233, TMEM38A, TMEM72, TMSB10, TMSB4X, TMSB4Y, TMT1A, TNFRSF10A, TNFRSF10B, TNFRSF10C, TNFRSF10D, TNFRSF12A, TNFRSF21, TNIK, TNS1, TNXB, TOGARAM2, TOP2A, TPM1, TPM2, TPM4, TPX2, TRAFD1, TRAIP, TRIB3, TRIM22, TRIOBP, TRIP13, TRMT9B, TRNP1, TROAP, TRPM1, TRPM2, TRPM3, TRPV4, TSC22D3, TSHR, TSPAN13, TTC9, TTK, TTLL4, TTR, TUFT1, TWNK, TYMS, TYRP1, UBASH3B, UBE2C, UGCG, UHRF1, ULK1, UNC119, VAV3, VCAN, VDR, VEGFC, VEPH1, VGLL3, VILL, VIM, VIPR2, VTN, WDHD1, WEE1, WFIKKN1, WFIKKN2, WNT2B, WNT5A, XKR4, ZBTB16, ZNF185, ZNF367, ZNF385A, ZNF488, ZNF575, ZNF581, ZWINT
